Paper: PMC7237663 (part 4 of 6)
Gene lists read by software from the paper's tables and supplementary files (Rummagene). Names were converted to human gene symbols, whatever the organism studied; row order is not kept.

Column: 41467_2020_16239_MOESM7_ESM.xlsx-18_FigS5a-gene
Genes (2252): RAMP1, SLFN13, DUSP10, ARPC5L, MSH2, H1-10, MAGOH, SUMO2, PSMA2, LYPD3, CCDC14, TPPP3, NTS, MYO19, RFC5, POLR1E, CHAF1A, ANXA8L1, CD320, MBOAT2, PRKDC, TCP1, LSS, PGK1, GCNT3, SDR16C5, ENTPD5, FAM177A1, CRABP2, PRDX1, FOXA1, CXCL17, ANKRD65, VSIR, IQGAP2, ELN, NHP2, SELENBP1, VSNL1, PTPRF, CCNL1, ST3GAL4, CKS2, NDUFAF8, ABHD2, LYN, IGF1R, ECI1, CD24, NOP58, FAM107B, EHBP1L1, SEC11C, DENND2C, IFI16, C1QBP, SOAT1, TM4SF1, KDM2A, HNRNPA1, CARHSP1, NPIPB5, THOC6, TFF1, TPCN1, PTPRH, CXCL2, ITGA3, HELLS, DHRS9, CHCHD2, VPS13C, GSTA4, CYP2A13, SEC61B, SPRR2E, CXCL14, FUT6, SDC1, RBBP8, FIGNL1, DHCR24, CLDN4, DKK3, PPIB, PSCA, TIMP3, LRP8, SLC35C1, NPEPPS, MMP10, SC5D, NR4A1, ECE1, TSPYL2, STMN1, TP53, DLK2, MUC5AC, RNASE1, STATH, DGCR6L, PKIB, SOCS3, USP53, LGALS7B, KCNK6, YIPF3, RSRP1, TSEN54, ST6GAL1, KMT2A, DCLRE1C, UPK1B, SIL1, ENPP4, AP2S1, SLC38A2, PRSS22, SREBF1, BEND5, ATIC, GALNT6, SESTD1, HLA-DMA, CDK2AP2, EBP, SETD5, DUSP2, FGGY, PLIN3, S100A11, PRSS23, RMI2, PLPP5, RFC2, ABHD5, ADCY3, RBPMS, DDB2, HPRT1, CD109, RNF213, ATP5MC1, NEDD9, RBBP4, NOP56, RBFA, HERPUD1, CCT8, PARD3B, FH, DUOX2, CENPS, MT2A, WDR76, YIPF2, S100A9, ANXA1, POP5, TPT1, IRAK3, TACSTD2, ARL4D, IVL, DKC1, TUBB6, KMT2C, SEC24D, HID1, POLR2E, ARFGAP3, CLUH, HSPA9, TMEM92, ANXA3, TALDO1, SAMD9, LOXL1, FOS, LGALS3, ABCA7, ZNF638, SLC27A2, PHPT1, ITGB8, SULT1E1, EXOSC8, KHSRP, SYNCRIP, FADS2, MCM7, MUC1, DEFB4A, DUSP1, DUSP8, SAA4, NDUFS6, CYFIP2, FDPS, SRPRB, TP53INP2, ABCD3, YWHAH, TNIP3, HNRNPH1, S100A13, SNRNP25, GART, ATP1B1, LSM3, DHX15, GSTA2, LDHB, METRNL, MYO1B, ATP5F1D, NOP16, MSI2, ZFYVE21, LMAN1, CRACR2A, PCP4L1, DGKA, BEX3, CAPS, NMU, IKZF2, SDCBP2, EWSR1, ARIH1, LSM7, SERINC2, DNAJC1, ALG5, PGM3, CLIC3, ANG, FAIM2, ASS1, LCOR, PSMC3IP, N4BP2L2, ZMYND8, TFCP2L1, AHNAK, CDT1, NTHL1, STARD10, ZC3H12A, PXMP2, DOC2B, CLSPN, TUBB2A, VMO1, MYRF, POLR1F, AMOT, LAD1, SEC23B, AGO2, WDHD1, HLA-DPB1, DYNC1H1, GLIPR2, NRARP, TFPT, ATP5MC3, B3GNT7, CCND1, HLF, FYB2, GORASP2, AVPI1, SNRPD1, SCD, COXFA4L3, HMGA1, CIT, ORC6, TLE4, NAXE, TMED7, PTPRZ1, DDX39A, EEF1G, CLDN7, ERLEC1, PLXNB1, SACK1A, CNKSR3, APOL6, SNAI2, LYAR, NOB1, FANCI, VPS37B, SUGP2, ANK3, CCDC107, HAUS1, KIF1B, SERPINB3, LPIN2, SFN, SEC13, ZMYM2, CAPN2, S100A4, ID2, ISG15, EIF3K, BCL6, SLF1, IRS1, PPDPF, LTB4R2, IL32, SLC31A1, ALPL, CBX5, SECISBP2L, POC1B, CKB, AKAP9, CD44, DUSP6, RALGAPA1, SPINK5, SPCS2, ZNF207, ARMCX3, AMN, AKR1C2, TGM2, MYO6, MCL1, MARVELD1, NFIB, RGS2, SAC3D1, MSN, SNRPA, TMPRSS2, NAA10, HLA-DPA1, SEC31A, POLE2, BRCA1, CACFD1, FMO5, B4GALNT3, SLC6A6, PER2, PDP1, NACA, ZWINT, UNC93B1, ENPP3, CASP8AP2, HES2, MACROH2A2, SEMA3F, ALDH3A1, MICOS10, CXCL8, SEC16A, SCIN, TOMM40, HMGB3, TRIM47, LSM6, FAM114A1, MESP1, TRIM22, WFDC2, FLRT3, LMAN2, MUC5B, SLC38A5, AHR, ANKRD11, SLC46A3, RESF1, CCDC186, NDUFA12, FRMD6, RHOB, DAPL1, RBX1, NOC3L, UPK3BL1, SMIM31, RAD51C, SEC61A1, EIF6, CAV1, CNBP, NAV2, ERO1A, EIF2S2, MYSM1, RBM26, TFF3, CES1, TUFM, AREG, GOT2, LAMA3, SLPI, NGFR, TXNDC17, CCT7, CRELD2, SDF2L1, POU3F1, SKA2, VWA1, YEATS4, EPHB6, ATP5PF, CSRP2, RNF126, TXN, PPP1R15A, IER3, TIMELESS, KRT13, LRR1, SNX31, CKMT1B, NUP107, FXYD5, GINS2, EIF5B, CSKMT, GRHL3, PAICS, HSPA2, CCT4, SLIRP, TMA7, CHI3L1, MORF4L2, ANKRD36B, TMED10, TCTA, SUPT16H, CDKN1C, KYNU, TRIB1, ATP13A3, CYP51A1, PFN1, PSIP1, TIMM10, NPM3, TSLP, KLK12, ANXA2, TIPARP, NIP7, RPN1, COL4A6, CREB3L1, C16orf89, BPIFA2, VMA21, EIF3F, MAFF, CALR, RDH11, ABCE1, TMEM214, BCL2L12, FERMT1, KANSL1, CBR1, CCT2, ZNF185, TRAM1, COMMD4, GAPDH, TUBB4B, GGH, DNPH1, PSMA7, GOLGA8A, AKR1C3, ERH, AGR3, SLC6A8, C8orf33, MDK, HNRNPF, FBXO17, GOLIM4, GPNMB, LRRC59, ACSS2, CHP2, TRA2A, H4C3, IER5, KIF13B, ABLIM1, RGCC, PPAT, PRIM1, FYCO1, SERPINB5, CYLD, HLA-DRB1, SH3BGRL3, POLA2, ZNF428, ERG28, GLA, SOD2, BIRC3, GIPC1, SSRP1, LSM4, SPCS3, PPM1K, MSH6, SLC52A2, IARS1, CKMT1A, DSP, RIOK3, ALDH1A3, MUC15, SLC3A2, TNC, PNRC1, OSTC, HOXB2, LSM2, FLNB, CENPH, GDF15, EPPK1, HIGD2A, SYNE2, MT3, NAA38, HLA-DQA2, NKTR, TM9SF2, OGT, SPAG1, LUC7L3, ATP13A2, LTB4R, SRGAP3, MXRA7, SLC43A2, PARM1, CLIP1, SMC1A, SMG1, SLC9D1, SNRNP40, RAB27A, PRELID1, TAPBPL, CMYA5, EGFR, RFC4, RPA2, PDPN, CDK4, FABP5, KRT24, GOLM1, MUC16, UGCG, SMIM14, IKBKB, RAP2B, HDLBP, NR2F6, IL19, COL7A1, VPS13D, CCN1, HYOU1, COX4I1, TUBA1A, PRRC2B, JAG1, NFKBIZ, TMED9, EIF3E, VMP1, EIF4A3, H2AZ1, DSC3, NUCKS1, NCOA7, TSEN34, PPTC7, BARD1, SREK1, PKP3, SMAP2, ADAM9, THOP1, HEY1, MED24, SCGB3A1, INPP4B, CH25H, CAVIN2, COLGALT1, DDIT3, F3, C1R, GLG1, UBE2G2, IGFBP6, DLG1, SLC25A37, NANS, TOB1, EGR1, LMO4, MTSS1, UCHL3, CENPM, UBAC1, SNRPG, CDC6, RAN, SLC25A5, RBBP7, LMNA, SAA2, FER1L6, YIF1A, CAVIN1, PAM, LAYN, STEAP4, MIA2, BLVRB, DOCK5, SF1, RPP25, ODC1, PLSCR1, SMC3, FRMD4B, DHX35, PDIA4, CMSS1, TMEM123, DYNC2I2, PERP, KDELR2, ITGB3BP, SLC2A4RG, IER5L, HLA-DMB, TARS1, SEL1L3, IGBP1, SFPQ, MT1F, UQCRQ, PELI1, DHCR7, UNG, LCN2, TIAM1, CCDC85B, TPM3, SPNS2, KIF22, KLK10, AKR7A2, CKLF, PPP1R14B, PLAU, PLCG2, RIF1, SERPINB13, MCRIP2, LPCAT4, LASP1, CD55, C9orf152, SCNN1B, NDUFB6, EMP3, SH3BP1, METTL26, MB, DDX17, ATP10B, TMEM98, ACKR3, SORBS2, ATP2B4, PSME2, YBX3, IPO5, DCTPP1, TMED2, KRT6A, NOS2, RUVBL1, PYGL, SMIM22, GALE, FAM3C, PYCR1, IMPDH2, RAD51AP1, PDXDC1, APIP, MKLN1, SPEN, NUDT1, GAK, SLC44A4, POP7, TKT, PTPRN2, KRT8, ATP2C2, PITHD1, TAPBP, EIF3D, TIMP1, RSL1D1, SEC24A, MTHFD2, TYMP, FAM3D, CA12, CEBPB, TOP2A, RNASE4, H1-2, TMEM154, KIF20B, RREB1, HMBS, PSMG4, PARP1, DYNLL1, KRT5, PIM1, LURAP1L, ATP2A3, TOMM22, NR1D1, COXFA4L2, SCGB2A1, TMEM208, CCPG1, NIBAN1, BHLHE41, GADD45G, HSPA6, PHACTR2, PROM1, SERINC5, RECQL, ANGPTL4, AHCY, MAPK10, BDP1, ZMYND19, PGM2, B3GNT3, SERPINA1, STOML2, MCM10, MEA1, NAA15, CACNB4, TXNDC15, PGP, PATJ, GLYATL2, TRIM38, TNRC6B, NUP85, DUSP5, RNASEH2B, SPTBN1, MAL2, HMGCS1, KRAS, CAV2, PLEC, CXCL6, PAXX, HLA-DRA, ISOC2, UGT2A1, CLSTN1, NECTIN1, TUBA4A, REX1BD, CXCL3, EIF3L, NRP2, CYCS, MAGED1, MACC1, CHAF1B, TSHZ2, BDKRB2, FUCA2, FANCL, SYTL2, FAM133B, CCT6A, SLC25A11, NDUFS8, GK5, NUMA1, TBC1D8B, DNAJC12, RB1CC1, RAB27B, STING1, DNMT1, ADGRV1, GJB2, RRM1, CLTB, PKD1, SELENOM, CD63, CDK13, IFITM1, CKS1B, EVPL, TNFAIP2, PAFAH1B3, NDUFS5, CYB5A, SAA1, ZNF367, POLD1, ARID1B, PDCD4, EEF2, IDO1, NECTIN4, PGAM1, PRRC2C, PPIH, COX7C, SLFN11, NR2F2, NCS1, ERBB3, ENTPD8, WNT4, BANF1, DST, GCC2, FST, NBL1, MIA, STS, CXCL16, RGS12, PSMG1, VSTM2L, GJB1, XRCC5, SLC4A4, SAMD1, STC1, PHB2, DUOXA2, ANAPC11, NFAT5, SLC43A3, LSM5, HMGN3, MDM4, GSTM3, KIAA0513, KRT6B, ASAH1, GALNT7, MTHFD1, PIP, REL, TMC4, ADM, CYSRT1, ZBTB20, LIPH, EIF3B, MX2, TIPIN, ARHGDIB, CHST6, IMMT, TNS1, PDE4DIP, ATRX, APCDD1, ABCC3, KRT19, EIF2S1, TRIO, AGR2, DNAJB4, COX7B, S100A10, MYC, APOBEC3A, HLA-DRB5, YWHAQ, IFFO2, PIGX, RDH13, EPS8L1, IRF1, TTC3, SPRY1, RACK1, ATP1B3, PRAF2, COPB2, ADAM28, CDK1, SOX9, EEF1E1, SET, BRWD1, MCU, TMPO, KRT14, C6orf132, MISP, ZNF511, RBBP6, BPIFB2, MCM3, PPP1R1A, LRRC26, HIF1A, PLEKHG1, NUDC, CLDN3, VWA5A, BRI3BP, IGFBP4, LRP10, EMP1, BEX5, RUFY3, MLPH, S100A2, SLC12A7, DNAJC10, CYP26A1, SNCA, ANO1, FARSB, SQSTM1, CP, RALGAPA2, IL1R2, MS4A8, SRPRA, MUC21, TPM2, NIFK, ZNF292, TMPRSS11D, SOWAHC, GADD45GIP1, TRIM28, HSPA1B, RBM6, CFB, TSPAN3, NAE1, GRN, TMEM167A, NUP93, ANOS1, DDX18, MT1G, STARD4, ZFP36L2, PPP6R1, EDN1, PRR15, IGF2BP2, ARFIP2, MCM6, TMC6, TYMS, AQP3, MCAM, EZR, PAXBP1, ADRA2A, SEC22B, GOLGA4, PLAUR, SLC12A2, GLRX, NAP1L1, TOM1, POLD3, SFXN1, GPCPD1, EZH2, SYVN1, KCTD1, HACD1, SLC5A3, SLC35A3, RRM2, VILL, SETD2, CYP2F1, SHMT1, GUCY1A1, EPHX1, LGALS1, BTG2, TMEM213, DSG2, HMCES, AHCYL2, EPCAM, USP54, RNASEH2C, G0S2, PNP, HBEGF, CDK2, KLF2, CACYBP, TEX264, TAX1BP3, APOL1, SLC20A1, TCOF1, EFNB1, ST6GALNAC1, MET, SARAF, TSR1, AQP5, CCDC160, NME4, FASN, FAM177B, FBXO34, NAGLU, TRA2B, DUSP23, TGIF1, MZT2B, SMC4, PTGS2, CALML3, THOC3, S100A14, CSNK2B, SERPINB4, SNRPE, CSF3, PLP2, LYPD2, ARL4C, SHC1, PER1, POLD2, CDC42EP1, SLC25A3, RND3, PRRX2, SSBP1, SAR1B, CLK1, FAM174B, PPIA, ARFGEF3, CTNNA1, ANPEP, IMP4, LAGE3, LARS1, LRRFIP1, COL17A1, SLC15A2, ERN2, UCP2, SLC6A20, PRRC1, COMTD1, RICTOR, CENPU, ELOVL5, CHEK1, EIF4B, ZFAND5, GADD45B, TXNRD1, CDC42EP5, CREB3L4, SLC51A, C12orf57, SEC61G, UBA6, TMPRSS4, SMCO4, FOSB, MAPK8IP1, ARHGAP21, WSB1, IGFBP3, NFIC, POLR2J3, SERPINE2, KCNE3, KRT7, CSNK1E, RAB34, ID4, SVOPL, SPARCL1, CD81, TMEM45B, PAK1IP1, HK2, ARL5B, CENATAC, IFI6, SH3PXD2A, EFNA1, TMEM106C, ALOX15, CYB561, SNRPD3, ISG20, POSTN, NHERF1, PPP1R9A, HOPX, FKBP5, PODXL, SUN1, TRNP1, GPX8, HMGB1, PKM, H6PD, TOMM5, BLTP1, THSD4, PEBP1, BET1, TM7SF2, DNAJC9, PRNP, ABCA13, CYBA, CDC42BPA, DTYMK, LPP, FEN1, MTURN, LMNB2, P4HB, HACD3, POR, ALDH1A1, SLC34A2, IGFBP5, SERPINF1, CISD2, IFI27L1, BNIP3L, CSTB, ENO1, HEXIM1, SMCHD1, COPS3, ITM2C, CHD2, MGAT2, TCEAL9, MMS22L, FNDC3B, CCDC34, MARK3, PMAIP1, PLXNB2, TENT5C, SYTL5, PRDX4, DHFR, ORMDL2, CCNL2, CTSS, SLC5A1, ABCC5, ETFB, HM13, NAA50, MVD, LGALS7, H2AX, FHL2, UBR5, NDUFAF4, GBP6, COPG1, SLC30A7, CYP2A6, SLC16A7, NOLC1, SCNN1A, ARHGAP5, TMSB4X, JUN, GPATCH2L, TRAP1, ERRFI1, ARPC2, CENPK, SLC37A1, TGFB1, UNC13B, LAMA5, FN3KRP, SGK1, SLC26A2, PARK7, LYZ, PALMD, TFAP4, CFAP65, SLBP, EEF1D, TSPAN1, MYADM, ODF2L, CMAS, ANKLE2, TMSB10, C1S, TEX30, GTF3A, SPAG9, RFC3, TMPRSS11A, STK17A, GPX2, MUC4, CRTAP, RNF168, GMPPB, MAD2L1, CEACAM6, CNPY2, GTF2I, DEGS2, SRSF7, SCAMP2, PTTG1IP, SQOR, MRTO4, BSPRY, BAZ1B, HNRNPM, AMD1, PLAT, DUSP7, CENPP, PLEKHS1, METTL8, SMAP1, CES2, HSD17B7, KIF1C, PSMC3, GSTO1, RANBP1, NF1, NHERF2, PLAAT4, POLR1G, FKBP4, NR2C2AP, SSB, LRRCC1, PITX1, NOP53, CHCHD10, SF3A3, ASRGL1, IFITM2, MUC20, FEM1C, CPA4, U2SURP, LYPD6B, UPP1, RDH10, SPECC1, PPRC1, JTB, OAF, SERPINB11, GNL3, CCDC69, DNAJB9, FBL, FDFT1, IL13RA1, SSR1, CASZ1, SLC38A10, MPZL1, NSG1, HNRNPA1L3, PDLIM2, GALNT3, ETS2, CDC123, CYP4B1, SLC26A4, IFRD2, PTTG1, S100A6, MYL6B, ZKSCAN1, PPL, HAT1, KRT17, TMEM45A, EXOSC9, POLE3, B3GNT6, TMEM40, PLEKHA1, MAP3K20, USO1, DTL, CFD, THRB, HDAC9, GRAMD2B, TMA16, ARHGEF12, LDLR, GMPPA, HSP90B1, RIMS1, LRG1, NT5DC2, EBNA1BP2, SHMT2, PTPRE, MT1E, CEACAM1, NBEA, CFAP20, ARCN1, CNDP2, TMEM97, NIBAN2, CTPS1, SORL1, ZFC3H1, PDLIM1, SERPINB1, CDC45, ARF4, NME1, PDIA3, FICD, NUDT8, CALD1, TFAM, BPIFB1, CARMIL1, NBEAL2, B4GALT5, CYB561D2, RASD1, RFC1, PYCARD, TJP3, ATP12A, RBM47, LAMB3, HMOX1, MVP, ATP5MJ, NUPR1, CTDSPL, THBD, TMEM263, RRP15, SNRNP70, PDCD5, JMJD1C, ESD, NDUFA6, GPR160, NUCLEOLIN, ACTN4, H2AC6, FKBP3, ATAD2, CHST9, PCLAF, MMP1, TMEM109, PGM2L1, FCGBP, RNF183, SRRT, SPRR3, PDLIM4, MAN1A1, LMNB1, PLPP3, RAD23A, CIRBP, CRYM, IFITM3, EFEMP1, IBTK, MCMBP, SYPL1, CDKN1A, CMTM4, BICD2, CHORDC1, SELENOS, TSC22D1, RSL24D1, PHLDA3, AKAP12, UBE2S, TNS4, EIF1AX, MIS18A, TUBG1, CLDN10, S100P, SRP54, CD177, PELP1, PLTP, RBM5, CEBPD, CLDN22, PIGR, ADISSP, SLC11A2, BICDL2, TSC22D3, UQCC5, DUT, CYTH1, CD46, HSPH1, HSD17B10, GSDME, GOLGA5, GALNT5, RALGDS, WDR12, RNF145, HES1, GABARAP, SULF2, ITM2A, FSCN1, MAZ, CENPQ, SPON2, SLC25A25, SACK1D, HSPA8, SLC2A1, LSP1, SSR3, MPHOSPH6, ATP9A, SIGMAR1, PDZK1IP1, NUDT21, SLC39A4, QSOX1, ATP5F1B, CTSC, PHLDB2, APEH, TK1, ARFGEF1, HSPB1, ECM1, FUS, SLC9A8, MARCKSL1, PILRB, BCL2L15, KLF10, ADK, ATAD3A, GSN, NEBL, CCT3, RAB11FIP1, IL1RN, INSR, CBX3, RRAD, SMC2, ELF3, ELK3, FBLN1, AHDC1, CPEB4, SRM, MYDGF, NUDT14, PNISR, LAS1L, RASSF6, TOMM7, KDSR, PGCKA1, C3, HNRNPU, PDAP1, CDCA4, PSME4, PRKAA2, EIF5A, ARHGEF38, WDR43, HMGB2, ORMDL3, MAGI3, SUZ12, HSPD1, TMED3, NDUFAF2, YOD1, ME1, VEGFA, COX17, PTPN3, NUCB2, ARHGAP24, HMGN2, OGA, ITPKC, HMGCR, STX10, CDCP1, DEFB1, SCEL, MPZL2, DSN1, FAU, RBM3, HAS3, PPIF, NCAPG2, CCT5, LY6D, SEZ6L2, SRRM1, NDUFV1, HNRNPA3, GAMT, DTX4, H3-3B, ZFP36, POGLUT3, ADIRF, DDIT4, GMPS, HES6, POGZ, POLR2G, TSPAN8, MCM4, PNN, TRIM16, PTGR1, UQCRB, MSMB, SNRPB, VDAC3, ATP5PO, EPS8, SRD5A3, HRAS, SNRPD2, SURF2, MDH1, UBL3, HNRNPD, SH3BGRL2, CITED2, DNAH5, SLC4A11, CYC1, MTLN, GMNN, AFF4, CTNND1, MT1X, CDCA7L, JAG2, PRPF19, ITGAE, TXNIP, ANXA11, KLF6, CFLAR, MIF, GBP3, PRXL2A, FUT2, TCIM, COPZ1, SLC16A3, CSRNP1, SCGB1A1, ITGB4, UBE2M, ILF2, DDX21, CYP3A5, RAB38, GOLGA8B, CTSV, AZGP1, PHGDH, ZNF587, SRSF2, ADAMTS1, NTN4, CEP68, HSP90AB1, NUBP2, ANP32B, E2F1, ILF3, SLCO3A1, KRT16, ACAT2, PLK3, WARS1, BRD2, CCN2, TRPM4, ADH7, CDH26, P2RX4, ITGA2, SLC17A5, RARRES1, BLMH, NIPBL, PUM3, DMKN, GAN, UBB, KPNB1, OCLN, NAMPT, HNRNPDL, SLC2A10, TPRKB, C11orf96, CCDC80, TRIM56, SHROOM3, YPEL2, OXSR1, CCL28, TRIM29, NOP14, SUMO3, F12, CD74, PTHLH, SNU13, GPBP1, IFRD1, GLS, YBX1, FANCA, S100A16, PON3, DDX3X, ATOSA, HLA-C, CENPX, ULK1, PKP1, GRINA, INTS6, ARGLU1, NEK6, ACTL6A, GPN3, NME2, GABRP, EREG, GLTP, PCSK7, ARMCX2, GABRE, PPM1G, ST14, C3orf52, SDHD, BCL2L1, CEACAM5, PDE8B, EEF1B2, TTF2, TC2N, MAST4, ACTB, PLAC8, XBP1, ALKBH2, BMP3, COA3, AKAP13, ASF1B, CHPF, HIPK2, SLC35B1, FBP1, PIK3R1, SERBP1, ZG16B, CENPW, TAF1D, SLC6A14, NPM1, LMO2, KDELR1, KNTC1, NCAPH2, CREB3, PTMA, KDR, ICA1, MYO5B, SNRPF, ASH1L, TNFSF10, ARHGAP26, MRM2, SMPD3, PHIP, PTGES3, CLINT1, LRRC75A, MGAT4A, RRBP1, PLS1, FGFBP1, TMEM181, PYURF, TMBIM1, HSPE1, CALU, BAZ2B, AOPEP, ZBTB43, RUSC1, PRDX2, GFUS, DNAJC3, STARD7, PI3, IGFBP7, TRIM7, CLDN1, PLEKHN1, CREB3L2, ISYNA1, BMPR1B, SLC5A8, H2BC21, JUNB, PLEKHG7, EIF4A1, DEPP1, KRT15, CSTA, MAFB, TCIRG1, MYO5C, HNRNPAB, ARL1, DTX2, KCNK1, IFT25, VKORC1, GCSH, CEP78, GFPT1, TOX3, TRIM31, DNAJA4, PABPC4, BACE2, MIA3, DUOX1, CLIC6, RASEF, TCEA3, UBE2T, SPRR1A, TP73, CHPT1, SRRM2, PLS3, RAB2A, ANXA8, TSPO, DERL2, TRIM33, RAB37, DNAJB1, PLEKHA5, TANC2, GNE, CD99, PFDN2, UAP1, IKBIP, MGLL, BUB3, XRCC2, GADD45A, MIB2, PLA2G10, PHF5A, MUC2, ALDH18A1, ARID5B, G3BP1, YWHAZ, CORO1C, CAPN13, TMF1, NDUFAB1, FBXO2, IFNAR1, SERPINB2, PAQR4, NFKBIA, NASP, CEMIP, KDELR3, CST3, TET2, S100A8, TOPBP1, FOXA3, NXT1, TTC39A, ANKRD36C, RABAC1, CRIP1, LDHA, ZSWIM6, PA2G4, LTBP4, NABP2, IER2, DHRS7, DAPP1, TMEM125, TGM1, ADRB2, SRSF10, TMEM14B, DGKH, EPB41L2, MICOS13, KLK11, NDUFV2, SEC62, ALDH3B1, VSIG2, SUCO, HSPA5, TIMM13, IFI27L2, ARL6IP6, POLE, MALL, SNX5, EGR3, FAM111B, DNAJA1, LBH, POLR3K, ADAM17, FKBP2, TP53I3, KLF4, KLHL5, CCL20, CCDC137, YTHDC1, FMO2, CLTC, BRIX1, AKR1B10, GOLGA3, VRK1, LTF, ETNK2, JPT1, APEX1, SOX4, PTGES, SSBP2, TENT5A, GOLGB1, REEP3, SOD1, SELENOK, UBE2N, CSE1L, DSG3, TFDP1, CDCA7, UBTF, HELZ, SQLE, FAT2, GOLGA2, LRRC4, EPHA2, EEF1A1, ANXA5, COL18A1, BOP1, FGFR3, GNA15, UBC, SYBU, FNDC3A, FTL, MIDEAS, MZT2A, SLC60A1, MAVS, BTF3, C12orf75, AKR1C1, GULP1, MUC13, BCAS1, ARL6IP4, AGRN, LZTS3, TM9SF3, KRT4, MYH14, GGCT, TCN2, KRT23, PNPLA2, TMEM59, PRMT1, BAIAP2, EIF1, BCL7C, ATP5MC2, OAS1, SURF4, APRT, TPI1, SLC1A5, TCF19, PABPC1, CX3CL1, SEMA5A, GPR15LG, SPRR2A, SPG7, CRACR2B, YIPF5, TMC5, GALNT12, RAB4A, SLC1A4, DRAP1, PLK2, SLC7A11, MSMO1, SIVA1, ARL4A, EPAS1, TCEAL3, FNBP4, DUSP4, PM20D2, RBL1, ARHGAP30, MLEC, SYNGR2, CCNE2, AFG3L2, POLE4, ERGIC1, ADGRF4, NOTCH1, MCTP2, MSLN, PSMD2, GMDS, BCAM, RHOU, MIMS2, ZC2HC1A, HYAL1, ZNF750, IL36G, TOMM20, ING2, FOLR1, ALYREF, USP1, RPA3, EDEM3, MNT, ATP5ME, ACSL3, NABP1, ATF4, SRSF3, PHB1, MED13L, BOLA3, MAGED2, TCN1, DSC2, ITGA6, ANKRD36, NAA20, TNFAIP3, BZW2, WEE1, POLR1D, GSTA1, EBPL, HCAR3, HPF1, CNTLN, SGSM3, NPDC1, ATF3, HLA-DQA1, SNAPC1, LRPPRC, TUBB, BCAP29, UQCRH, UHRF1, FAM161A, TNFRSF19, NUFIP2, RBIS, CGN, BBC3, ID1, MCM5, ETV6, GPI, CCNB1IP1, HINT1, LIG1, GPC1, NDRG2, KHDC4, TTC9, CASP7, NSD2, INSIG1, SPDEF, USP34, SLC39A8, UBD, DEK, FOSL1, STRA6, TUBA1B, TANC1, EDN2, PLCB4, RBM25, EPB41L4A, UBA2, IDH1, GCHFR, EXOSC5, HNRNPR, NT5C, TAGLN2, CPD, BPIFA1, JUP, FAR1, NKX3-1, GPATCH4, POLR2I, NAGA, EIF4EBP1, SLC39A7, CCNO, IFI27, COPA, DAP, CAPN8, RHOD, GPX4, FKBP11, XRCC6, TGFBI, NDRG1, ERBB2, F11R, PCNA, ADH1C, SERTAD1, TSPAN13, PHF19, AHNAK2, LENG8, GRHL1, FUT3, CHD7, RPN2, CLCA4, ELAPOR1, PARP14, TRMT112, VPS13A, GK, HLA-DQB1, SLC25A6, MCM2, CYP4F3, SPRR1B, SPRR2D, THOC7, CELF1, ATAD5, IL33, SMC6, KDM7A, CMPK1, PHLDA2, BRCA2, IDI1, TMEM165, C1orf35, CEBPZ, ZNF22, LY6E, PIK3R3, SSR4, ARL2, SH3BP2, GJB3, KDM6B, PRSS8, SEMA3C, MMP7, ADGRF1, SLFN5, CXCL1, CYP24A1, B2M, NUSAP1, JUND, YPEL5, CDC25B, ALCAM, DDT, TUBA1C, COXFA4, COL9A2, HSP90AA1, DLG3, RORA, SLC41A2, SAT1, LRRC8A, HSPA1A, GAS6, TP63, C1orf116, TMEM106B, TMEM87B, PFDN5, UQCRC1, SNRPA1, NCAPD3, VDAC1, ABCA5, HSD17B8, PSAT1, MANF, CLCA2, PDIA6, RPA1, ATP5F1A, FLNA, SUCLG1, MACF1, CLEC2B, FAM3B, SOX15, ID3, LMO7, SRGAP1, PRDM1, GPRC5A, CAPN5, TCERG1, GOLT1B

Column: 41467_2020_16239_MOESM7_ESM.xlsx-20_FigS5d-Genes
Genes (114): COPZ2, KCNN4, SIL1, SLC35B1, MCCC2, PGP, GPHRB, GFPT1, LRRC26, DOCK9, TIMP1, SCFD1, SLC29A1, DDIT4, GNPNAT1, GGH, THAP3, PIGR, FKBP11, SMIM1, ERGIC1, SLC39A11, NRBF2, SEC24C, TPD52L1, TMEM263, ISG20, EDN2, CRADD, MTA3, UBTD1, MSLN, LIFR, RALYL, BACE2, SLC17A9, ASNS, ADAMDEC1, SMIM14, KCNE3, PDS5A, ARFIP2, DHRS7, SSR3, SLC35H1, SFXN1, CCNH, P4HB, CREB3L1, OSTC, COMMD3, WIPI2, SOCS2, ALG5, PREB, TALDO1, FOXRED1, CANT1, GALNT12, MUC16, TSPAN12, RRBP1, NFIL3, SIAH2, CLDN10, FGL2, PAX1, TCN2, PDIA5, NUDT22, MFGE8, CDK5RAP3, MTARC2, NKX3-1, CCDC107, SLC26A7, GP2, MTX1, SSR2, ZMYM2, ATF4, LTF, NUCB2, GJB1, SCLY, CPT1A, DLG5, SYNE2, AZGP1, TMED3, CREG1, DNAJC10, DMBT1, NTMT1, CMAS, TRABD, NKD2, PPP1R1B, SERPINB11, MAGED1, PDE4B, CLU, GORASP1, TCTA, UCKL1, PF4, SERPINF1, IRX2, MUC5B, PMM2, ELL2, SURF4, AGR2, SMIM19

Column: 41467_2020_16239_MOESM7_ESM.xlsx-22_Fig4a-gene
Genes (888): HTRA1, IRX2, LENG9, SEC24D, CXCL16, ABLIM1, ARMCX3, TSPAN8, ANKRD36B, HMGCR, DNAJB9, FADS2, SHROOM3, B3GNT3, PLIN2, ALDH3B1, MAGT1, KSR1, PEG10, KRT23, FMO5, TLE1, STK39, MITF, CARHSP1, SSR4, NFIB, MLPH, HLA-DQA1, SELENBP1, DTX4, DHRS9, IFNAR1, TMSB4X, FDFT1, TMEM63A, GAREM1, STN1, FA2H, LYPD6B, MAGI3, FAM3D, CD74, UNC13B, RAMP1, ACSS2, HMGCS1, SLC35A3, ARCN1, BIRC3, SMIM31, TENT5C, SEC61G, DAP, CXCL6, ENTPD8, C3, GK, TMEM45A, FNDC3B, ARHGAP32, TMOD3, CHI3L2, PRR4, ANXA5, CD55, SLC35C1, CELF2, GPR160, MCU, RESF1, CLDN7, EPS8L1, ADAM9, MSLN, BIK, CLINT1, KYNU, PRSS8, PRKAR2B, PRRC1, ITPR1, HMOX1, RAI14, KCNN4, CDC42EP1, CEACAM6, TM7SF2, FUT6, RGCC, SCD, DUSP23, CD24, MMP24OS, PLEKHG1, MUC20, RHOB, BICDL2, ABHD2, NADK, TET2, SDCBP2, PLA2G10, SLC41A2, OAS1, POR, LMO7, MYH14, FKBP11, RNF150, SMPX, VSIG2, PTPRH, TUBB2A, ABCA13, ATL2, GNE, ENTPD5, GALNT6, GAK, SPECC1, HDLBP, COX7A1, PIK3R3, INSR, FAM107A, PAQR4, KLK11, PYGB, EBP, CNN3, ARF4, SLFN5, MGST1, MIA2, SRPRA, NTHL1, FOLR1, NAGA, TOM1, GAN, PDIA4, EZR, IFI6, CCPG1, PLAC8, ITGB8, SCARA3, HLA-DQA2, PGAP6, KLK12, HID1, HLA-DMB, CAPN5, SMIM14, GPX3, B4GALNT3, RBPMS, PLS1, CMPK1, SCAMP2, ANKRD36, SCIN, SCNN1A, DCLRE1C, ORMDL2, SLC5A8, SNX18, ATP8B1, HS3ST1, SEMA3B, CSF3, SPCS3, PLAAT3, KDELR2, FEM1C, CEACAM1, CDK2AP2, TSC22D3, OCLN, POC1B, TACC2, SACK1A, HDAC9, HEBP2, COXFA4L3, ERGIC1, MESP1, SCEL, CLU, ATP9A, CENPV, STARD4, TBC1D8B, ST6GALNAC1, ARPC3, KIAA0319L, GMPPB, ERBB3, RAB27A, SEC61A1, KCNK1, PTGER2, PYCR1, XBP1, SLC31A1, CD63, FNDC3A, SLC51A, CREB3L1, CASP7, PRRX2, IDO1, LYPD2, NDRG2, AQP5, RAB27B, FUT3, STATH, EFNB2, DNAJC15, MB, NEBL, PNPLA2, GNAQ, NAV2, DUSP4, TC2N, PLXNB2, BARX2, MUC2, B3GNT6, CLIC6, JTB, GPRC5A, LIPH, STEAP3, DDAH2, IRS2, STX10, NANS, CD14, TSPAN13, EPS8, RARRES1, RNF183, SLC6A20, IFI27, CTNNA1, LDLR, DEPP1, APIP, ZNHIT6, APOL6, CALU, TMEM165, FYCO1, ABCD3, SMIM22, FER1L6, WFDC2, LSS, ATP1B1, SSR3, DEFB1, SQLE, UGT2A1, MDK, ARHGDIB, CLDN12, BSPRY, TSPAN1, SOX21, SRGAP1, SLC17A5, CFB, MRAS, KCTD14, MUC5AC, TNFAIP2, MFSD1, SMAP1, SORT1, VILL, ADAM28, LY6E, DHCR24, ACAT2, VSTM2L, STS, MUC1, MCFD2, RPN1, ST6GAL1, BDKRB2, ASS1, GOLM1, RNASE1, SELENOM, SEMA3C, KLF6, CPPED1, DEFB4A, GABRP, TCIM, CHST6, SLC60A1, PGCKA1, CLDN10, SVIP, HLA-DQB1, SEC62, TMEM59, CYB561D2, SLC37A1, VASN, AHCYL2, HOMER2, RHOQ, ERLEC1, CA2, NKX3-1, GK5, UBE2J1, TSPAN15, RDH10, COPG1, FARP1, UNC93B1, CRACR2A, FGGY, MVP, CBR3, PODXL, HSD17B2, TMEM125, BCAP29, NEURL3, GRN, MACC1, CHI3L1, TIMP1, PLAAT4, PCDH1, TM9SF3, NECTIN4, SH3BP4, REEP3, MT1G, PLBD1, CEACAM5, GLYATL2, RAB37, TJP3, ACSL1, IVNS1ABP, GGT6, FUOM, FUCA2, RAB2A, COPB2, CREB3L4, FCGBP, FKBP2, SORD, DDIT4L, AZGP1, DHCR7, C16orf89, MANSC1, PPM1L, GRAMD2B, VSIR, CYP2F1, FAM3C, MLEC, IBTK, ALDH1A1, SLC4A4, SYNGR2, MX2, IQGAP2, S100A4, NCCRP1, INSIG1, ZBTB38, NPDC1, GALNT12, PRSS23, PLCB4, SPRR3, SLC9A8, PPARGC1A, TM9SF2, CFD, LRP10, DTX2, GFPT1, GPRC5C, FTH1, MAL2, TMEM92, MYO1B, KCNE3, CRACR2B, ACSL3, CCDC69, SGCE, TRIM2, CCNO, TMPRSS13, CADPS2, SLC39A7, KLF2, CNKSR3, RABAC1, HLA-DPA1, SECISBP2L, FAM107B, CXCL2, SRD5A3, EIF2AK3, MARCHF3, SORL1, TCN1, SEC31A, ISG15, KDELR3, CRYM, CHP2, SLC28A3, IL6, CXCL3, MBOAT2, GALNT3, TMEM45B, TMEM208, RIMS1, ALDH1A3, VWA5A, AMN, TP53I3, SH3PXD2B, PDZK1IP1, SCGB3A1, GORASP2, SLC39A8, LZTS3, CYP2A6, TMEM205, HSD11B2, CD177, MUC13, FOXQ1, HDHD3, GOLGA3, MYO5B, RHOU, SERPINA3, TRIM31, C9orf152, HSPA5, PI3, NBEA, TOB1, GOLGA2, H6PD, SLC43A2, BCL2L15, TSPAN3, SCNN1B, TGM2, RUNX3, C1orf210, CCDC80, ST14, SLC9D1, STEAP4, PTTG1IP, YIPF3, GSTA1, SYTL5, CREB3L2, TMC6, TFF3, LRRN1, MUC16, GDF15, SEC13, TNIP3, COX17, KIF5B, IL32, AMOT, ATP7B, CTSS, NHERF2, NNMT, CD46, MAGED2, UCP2, SP140L, ARHGAP26, NSF, HM13, CTSC, TAPBP, SLC52A2, CST3, PLEKHS1, CLTC, FBXO34, ALCAM, PAM, CYP2B6, IRAK3, LYZ, IKZF2, MYO5C, GLRX, TPCN1, CYP2A13, LGALS9, SLC30A7, CYP2J2, SYBU, GLIPR2, PRSS22, TFF1, KDR, SLCO2A1, TNFSF10, POLE4, KRAS, DHRS7, CXXC5, HLA-C, DUSP5, ICA1, SYTL2, CHST9, DUSP8, ISG20, DUSP10, SLC34A2, B4GALT5, CDKN1C, PDXDC1, MUC15, DUOX2, S100P, CHPF, FAM114A1, SERPINB3, MVD, NR2F6, TFCP2L1, ZG16B, HYAL1, ALDH3B2, NUCB2, SPNS2, LCN2, SPINT1, MUC5B, RAB11FIP1, BBOX1, SACK1E, MUC4, SEC23B, FNBP1L, TTC39A, HLA-DRB1, SLC5A1, CCL20, SLC4A11, SORBS2, GALE, QSOX1, LPCAT4, SC5D, BPIFA1, AKAP12, KIF1C, PIP, SEC11C, COPB1, SCGB1A1, SLC2A10, ATP12A, CDC42BPA, ERO1A, NAALADL2, RNF145, SLPI, SELENOS, ATP6V1B1, CAPN8, S100B, RNF213, PRR15L, EPCAM, ASRGL1, ALOX5, HP, TCIRG1, RPN2, GMDS, ARFGEF1, ANXA1, PGM2L1, ELAPOR1, CARMIL1, SMCO4, TMEM184A, YIPF2, BCAS1, ST3GAL4, CAPN2, SEC61B, SLC44A4, CP, TRNP1, CYBA, ATP13A2, SLC16A3, HYOU1, FOXA3, B4GALT4, SMAGP, NOTCH2, SDF2L1, SIL1, DHX35, IDH1, DNAJC10, UAP1, SAA1, DNAJC17, RNF152, AKAP13, TTC3, ATP2C2, SLC26A2, ARL1, SLC26A4, BPIFA2, PDIA3, ASAH1, SLCO4C1, LGALS3, SLC15A2, SYNJ2, FOXA1, PPDPF, COPA, SERPINA1, SAA2, CCDC186, PRKAA2, LRRC26, MIA, AHR, MANF, BPIFB1, CPD, HLA-DRA, SOCS6, HES4, RRAGD, MSMB, MISP, INHBA, EDEM3, CDC42EP5, YPEL2, DNAJC3, IDI1, VWA1, TMEM106B, HIPK2, HSPA6, MGP, TOX3, TCEA3, PDP1, SPINT2, NDFIP1, B3GNT7, SERINC2, MYL11, ANXA3, CNDP2, TMEM214, ANXA11, TMED3, TMEM263, CCL28, PKIB, RUNX2, SAR1B, GATM, TMSB10, KRT4, RDH11, PSCA, TMEM213, TMPRSS2, SEC16A, BACE2, FBP1, SESTD1, GPX8, DOC2B, VTCN1, SEL1L3, GCNT3, HERPUD1, MUC21, ABCA7, PARM1, MPV17L, WNT5B, DNAJC12, CFI, MED24, SPDEF, CYP4X1, GBP3, SEC22B, GALNT7, STARD10, SOD2, TP53INP2, CA13, CREB3, USP54, CPEB4, IGFBP3, CRELD2, ANPEP, ZMYND8, BMP3, HLA-DRB5, PRR15, KIAA0513, SOX4, UGCG, SLC12A2, SLC25A37, ARRDC3, RNPEPL1, ENPP3, ELF3, LYN, RRBP1, KCNK5, DEGS2, PTGES, PARD3B, MSMO1, PROM1, ANG, ERN2, LRRC59, THRB, SLC27A2, CMAS, TMBIM6, CHKA, SEC24A, CITED4, SLC6A14, RNASE4, CYP4B1, SLC46A3, PLPP5, ELOVL5, ARHGEF10L, CXCL17, MARCKSL1, SH3KBP1, SOX9, EXOC6, HLA-DMA, HK2, BMPR1B, PLEKHG7, LTF, ARFGAP3, VMO1, STRA6, KIF13B, RASEF, LMTK2, CHPT1, TCN2, PHACTR2, MMP7, HNMT, UPK1B, ADH1C, GIPC1, CYP3A5, SLC16A9, NIBAN1, TRPM4, PPP1R9A, ARFGEF3, SAA4, SMAP2, GPCPD1, MYDGF, LXN, CAPN13, TRIM16, S100A6, CALR, HOXB2, TMC4, TMC5, CLDN8, S100A13, GFUS, ATP2A3, SH3BGRL2, GSN, ENTPD4, FOXC1, PHLDA1, FASN, GOLGA5, ABHD5, KRT7, RAB11A, PPP1R1B, MAGED1, SDC4, PGM3, ATOSA, PIGR, MYO6, RBM47, ANKRD36C, CHMP4B, TF, NOS2, FDPS, HMGB3, SERPINB11, MPZL1, SAT1, SLC7A11, CA8, TRAM1, YIF1A, MTURN, ALPL, C2, LASP1, ADGRF1, SERPING1, TTC9, ME1, SACK1D, IL19, CYP51A1, DLG3, MIA3, WWC1, ATP10B, KRT6B, HLA-DPB1, FUT2, LIF, CACFD1, DMBT1, RAP1A, MGAT4A, AGR2, ETV6, NOXO1, SDR16C5, SGSM3, ENPP4, CLDN3, TMED10, CES1
